Gene lists read by software from the paper's tables and supplementary files (Rummagene). Names were converted to human gene symbols, whatever the organism studied; row order is not kept.

Genes (12): ACTB, ALAS1, B2M, GAPDH, GUSB, HMBS, PPIA, PUM1, RPL29, RPLP0, TBP, TFRC
Column: 12867_2017_Article_86.nxml--Gene_name
Caption: the lowest stability value are the most stable expressed ones. As shown in Fig. **3**  Ranking of candidate reference genes evaluated by geNorm and NormFinder statistical algorithmsStability valueU6TFRCRPLP0GAPDHACTBPBGDPPIAALAS1B2MTBPHRT1GUSBPUM1RPL2918S

Paper: PMC5381023
